Source: Rummagene, which extracts columns of genes from supplementary tables. Genes are given as human symbols even where the study used another organism, and not in the table's order.

Genes (258): MAP2K2, EPB42, EPS8, URI1, IQGAP2, FAF1, ABL1, TNFRSF10B, TCERG1, PSMD14, FMR1, AGTR1, CASP3, RELA, RAN, SMAD4, CPNE4, DMPK, BRCA1, SNX2, BMP2, NRIP1, ITGAV, MAP3K3, NOL4, YWHAZ, COL17A1, APLP1, ADAMTS1, CSNK2A1, TRIM28, SNRPG, PPP1CA, UBA52, CDKN2C, PLCG1, UBE2I, ANXA5, SNAI1, ATP5F1B, GORASP1, ATM, SMAD1, CSTA, CAST, MDM2, MAPRE1, EIF4G3, TGFBRAP1, THRA, PIN4, CAPNS1, NKIRAS1, PRKCD, DLG1, FANCA, FURIN, CCNDBP1, CTNND2, MYC, VAMP4, PPIG, KRT5, KMT2A, MATN2, SRI, CSNK1E, VIM, TRIP13, RAD21, PDK2, COL4A3, STAT3, LCK, LPP, EP300, POU2F1, IQCN, CASP7, TJP1, CALM1, GOLGB1, MAPT, IGFBP3, CABLES2, MAP3K10, PRKACA, PSMC2, PPP3CA, JUN, FZR1, RIF1, CHD1, AP1B1, FGFR2, DENND2B, XRN2, UBE2M, UBE2L3, FLNB, M6PR, SH3GL2, SVIL, PDPK1, SERPINB9, CREBBP, PCM1, MRPL20, WWP2, FGFR3, CAMK2A, HEYL, ITGB1, ANXA1, RPS6KA3, COL4A2, BRF1, SMAD5, PLG, COPG2, TAF9, ARHGEF12, MBIP, NR4A1, TGFB1I1, TRAF6, HMGB1, TBP, CCR1, TLE1, MAP4K5, STRN4, AFDN, HSPA8, MYO5B, CDK4, ANTXR2, GNG2, ENAH, TERF1, MMP13, MAP2K4, RBMX, CHD3, IPO8, CCT5, PEX6, FLT1, PKIA, ACTN1, PCNA, BACE1, CAMK2G, HDAC6, ENG, LBR, PTPN11, MMP2, CD9, RGS5, CTSB, CUL2, CDH1, ACVR1, LYN, MUC1, POLR2C, GPC4, SREBF2, PIK3R1, TRAF3, TLE5, RET, FTH1, GNAS, ANK1, INSR, HOXB6, PFN2, RARA, RPS6KB1, PSMA6, SOS1, CENPF, DVL2, RHOQ, CDC6, RERE, RYR2, CXCL8, ZIC2, CDC42, ITGB3BP, PPM1A, BAG6, ZNF337, TES, AKT1, CASP10, VDAC2, POLR2A, COL5A1, NFKB1, F5, HCK, APP, PHC2, CDC20, DVL3, SERF2, TDG, UTRN, RNF14, LMO2, RABIF, YWHAH, PXN, WASF2, BMPR2, EEF1B2, CDK8, PRKAG1, PPP4C, ACIN1, NCK1, TOP1, GABRB1, CLU, KCNH2, MSH2, PTEN, NXF1, RFX1, ZHX1, EED, GRIN1, SIAH2, RAC1, NOTCH3, DNAJC3, LUC7L2, ENSA, TRIP6, DOK1, NUTF2, PDE6D, PAK1, IRAK1, RXRA, SMN1, APC, GATA4, AGTRAP, PSEN1, CKS1B, PTPN1, CRMP1, FCGRT
Column: 12967_2015_546_MOESM2_ESM.csv--YWHAB

Genes (262): SNCAIP, PSMA2, KPNA2, LIG1, PRKAB2, TAF1, PPFIA1, HCFC1, TDP1, BMP1, CCL18, ASL, ARL3, GNAI3, ARHGDIA, CELF1, CCND1, GNG12, ARVCF, LUM, KRT10, DSP, ARFGEF2, RHOG, ARL1, RHOJ, CSF2RB, ASNS, KHDRBS3, CAV1, BRD8, CD38, G3BP2, NUP54, ATF7IP, PPP2R1B, BAIAP2, MAST2, LAD1, ACVRL1, MAPK4, CLK1, GREM1, CCNC, NACA, FBN2, CRIP2, GLI2, CDK5, RAF1, RANBP9, CBFA2T2, DRG1, ITPR3, SPTAN1, COIL, MEF2C, RIPK1, MEF2B, MAX, NFYA, B2M, CHD4, TUSC3, ELOC, EGFR, MAPK1, CFLAR, RABGGTB, DLAT, DACH1, NCOA4, DNM1L, CERT1, CDK6, ARK2N, COL23A1, CDKN2A, SPTA1, NF2, ADRM1, BAG2, LRP6, CALM2, ADH5, DDX11, HBP1, BEX2, PHLDA1, FDFT1, ALG10, SMURF1, HDAC11, DNAJB1, ECH1, PRKACB, EPB41L1, CST3, CNKSR1, CD22, HOXA1, TRIP10, LMO3, MAP1B, COL4A1, ARIH1, ADCY2, SOS2, AKAP5, CEP126, C7orf25, ABI1, ULK2, ATPAF1, CASP2, BRAP, OGT, DIDO1, SMURF2, HOXD9, CXXC5, ELF1, SNRPD1, POLR2E, MARK1, ABCF3, TGFB1, DNM2, BID, CXCR4, COMT, ENTR1, ATP2B1, STX6, PPARG, BCAN, LAPTM5, IRF2, DAZAP2, DRAP1, ACP5, DCTN1, CLCN5, MAP3K11, IRF7, CCL15, RAB11B, PLK1, BIRC2, AMOT, MNAT1, MMP9, SLC4A3, ABT1, GSK3B, NR3C1, ANAPC2, INSIG1, JUP, ARHGEF39, CACNA1D, TRAF7, NCOR1, EXOSC7, CDKN1B, FKBP1B, CBX5, ABCC8, AIP, LMNB2, HARS1, SDC3, CAPZB, PSMC4, CD48, LRP2, ERCC3, EEF2, HIVEP2, DHX38, USP6NL, CSTF1, CDC42EP4, SENP8, ADCY7, THY1, SATB1, ADAMTS5, ABI2, GTF3C4, JAG1, PFN1, BRMS1, RANGAP1, TANK, PF4, FBXO4, BMP7, CTSH, ACTR8, TP53, CLTC, FYN, NRP1, OSTF1, RACK1, MPDZ, AP3B2, KIF5A, GADD45B, TIPARP, TOP2A, ITGA3, SMARCD3, CD99, AFG3L2, NCSTN, PSEN2, GGA2, ATF3, BAK1, COMMD3, CSF3R, NR2F1, TRIP4, GNA13, PPP1CC, CBX3, SLC25A6, CYFIP1, CHN2, GRK3, RAP1A, ANXA11, F2, UNC119, A2M, PELP1, SIAH1, PRDM2, SMARCA5, VDR, PPP2R3A, BBS4, MAP2K1, EIF4B, SYNJ1, CDC25B, E2F4, AZGP1, HIPK3, AHSG, CTBP2, KRT14, PDCL, PNN, EIF4A1, CTDSP2, GALNT1, EPHA2, CSNK1G2, FPR1
Column: 12967_2015_546_MOESM2_ESM.csv--YWHAE

Genes (263): SLC2A3, CHEK1, PCSK9, GLI3, ITGAM, PPFIA2, RHEB, REL, OPTN, RPS6KA1, HIPK2, PRNP, SNRPD2, CCL7, SUMO2, ATRAID, FXYD1, CYLD, INSM1, KRT18, SPG21, NFKBIA, PKP1, RAPGEF6, NEDD8, PTN, KAT6A, DHX9, PEX1, ENO2, TCL1A, LITAF, ELP1, MCF2, NUP133, CLDN12, HAPLN1, CTDSPL, ATF4, GRM3, KPNB1, MAPK8IP1, ADORA1, ADD2, CBL, SRSF9, RTN3, NTRK3, DAB2, LIMK2, MYO6, DKK1, PPM1F, MEIS2, PECAM1, PRKCI, RNF25, TRAF4, ARHGAP26, DNALI1, KIFAP3, MID1, RYR3, VAV2, CRHR1, GADD45GIP1, DEDD2, RUNX1, KARS1, ROBO4, HCLS1, NEK6, POFUT1, CDC27, SHANK2, RNF5, PDCD5, TSC1, LIG3, PSME3, SERPINE2, GAP43, NRBF2, UBE2H, GAB1, ALCAM, DNAJB9, DDR1, U2AF1, DHX30, CTNNA1, IARS1, LYAR, TOPBP1, ORC4, BCR, MGP, HLA-A, STK38, PAK1IP1, TARS1, TOM1L2, GALNT2, RAD23B, PDCD6, WDR5, SPTBN1, PEG3, MVP, COMMD1, CHN1, STX1A, HK1, SNAP91, PROX1, CASK, RWDD1, RNF111, GATA6, TP53BP2, CALR, PRDX1, UBE2E1, TRPM2, ICAM5, TAF12, SLC16A2, USP7, SERTAD2, PTK2, PABPC4, PKNOX1, DPT, CYB5R2, PPP1R14A, CRADD, MMP14, LSM4, PHC1, PTPN2, NCALD, SWAP70, MAP3K14, ABL2, EP400, PSMD5, EVPL, TAL1, WEE1, MYCL, PHYHIP, VHL, CRY1, SHBG, NUFIP1, F2RL2, COL7A1, FHOD1, IGF2, ESR1, HSPA1A, FXR1, STC2, EEF1E1, LPL, SSR1, ITM2C, CCL2, NCOA3, PHKG1, SLC4A2, MDM4, IL1R1, CKS2, POU2F2, RBPMS, ITGB1BP1, FNBP4, RAB27A, GSPT1, DCP1B, ATP2B4, CCNA2, DTNB, FBN1, HMOX2, ENTPD1, MAML1, MPHOSPH9, ELF4, HIC2, TGFB2, ITGB4, KLF1, GLB1, EFNA1, ARHGDIB, BDKRB2, ZFYVE16, SRSF1, PRKAG2, PYGB, CABIN1, ALOX5, GOLGA1, CDC5L, PSMA4, PKIB, CD8A, ERG28, UBE2L6, APOH, TOMM20, HDAC1, TIMP1, WDR6, PLXNB1, SNAP29, GNAO1, NFIX, PTPN14, PIM1, INSIG2, NRP2, EPHB4, CST7, RGS12, POLE, GRIA1, RXRB, APEX1, TOLLIP, NDFIP2, DAAM1, CDC42EP2, TSG101, STAG2, COL18A1, GNB1, EDNRB, TAGLN, GPC1, ACTR3, SNX9, CD47, GNB4, PAIP1, PLEC, VANGL1, ECPAS, PHB1, NEFL, NOLC1, SYN2, PPP5C, GAK, GTF3C1, PIK3CA, SOX6, ELF3, XRCC5, ERBIN, POLR2G
Column: 12967_2015_546_MOESM2_ESM.csv--YWHAG

Genes (149): PSMA3, TK1, MCM3, POLR2L, ZMYND11, SOX5, INPP5D, RPS6, SPOCK3, POLR2F, APEH, IL1RAP, DFFA, UGCG, PPP2R5C, DLG3, RARG, CD5, PROZ, RPN1, INPP4A, TPH1, SNTG1, ZFPM2, PTGFRN, STAT6, GRIPAP1, RUNX2, TNFSF10, IPO7, EPRS1, NUP214, CDC16, ACTR2, HLA-C, SEMA3C, UBE2D3, XBP1, PPFIBP2, NFRKB, NSMAF, EPAS1, CA2, PTPN18, AREG, FAM219A, PBX1, APOBEC3G, KCTD15, NHERF1, MEF2D, RNF141, NFIB, IVNS1ABP, CSTF2, NFE2L1, BMP6, VAV3, GDA, PARD6A, STMN1, NSD1, MSX1, EEF2K, CCL3L1, FCGR3A, SHPRH, EPHA4, PTPRF, TAF6L, PPL, C7, YBX3, TFRC, HOXA13, DDX20, RHOH, LAMA3, UXS1, UBE2J1, ANXA7, S100A11, HGS, BUB3, MRPS12, GTF3C2, MARCKS, NEO1, HDAC3, AQP4, GALT, GGA3, ITM2B, PAM, H2AX, MME, ITGA2, LSM6, RIMS2, PER1, FANCL, SMAD2, RPL11, TGFB3, IGBP1, RECQL5, PPP2R5A, ITGB6, ZHX2, ADGRL2, TNFSF13, RAPGEF2, SLC2A1, TDP2, SEC23A, GRB2, TIAM1, CGN, LDLR, XPC, SMARCC1, ATF7, FABP4, COMMD4, CXCL12, POT1, FADD, CNOT7, PELI2, NUCB1, IQGAP1, KTN1, GATA3, CTCF, SHMT1, MXI1, CBLL1, NCOA2, IL6ST, TRPV6, SNAP25, EYA2, HIRIP3, PDHB, TTC8, NQO1, LCN2, PSMB5, NCOA1
Column: 12967_2015_546_MOESM2_ESM.csv--IGSF1

Genes (102): PSMD10, PDLIM4, RAE1, SND1, NFYC, DPP4, CSNK2A2, DAPK1, EPB41L2, SLC4A4, CAMLG, ERF, GADD45G, RALA, SOCS3, THBS2, SPOCK2, HMG20B, MCF2L, CLDN3, UBQLN2, SERPINH1, TGFBR3, CES1, USP9Y, PIK3AP1, SKIL, TNNT1, RAB17, PRDX6, LILRB2, THAP12, GSE1, PPFIBP1, SPINT2, RAPGEF5, TLX1, PDCD11, MAPRE2, TWSG1, PPP2R5E, PDHA1, GRIN2A, COMMD6, LSM3, RAB3A, ZHX3, FBP2, SPARCL1, PRC1, DNAJA3, NDUFV2, PPP3CC, STAM, CELSR2, CRY2, SH3BP2, POLR2J, KCNK1, NR5A2, ARPC3, SLC4A1, RBM4, DDX5, CETN3, POP7, MAPK8IP2, MCM4, COL8A1, SYNCRIP, ST7, POLR3C, GSN, RARS1, UBE3A, MAPK13, ARID3A, RFC4, GUCY1A2, MRE11, F2RL1, RNF139, SEMA3F, IL6R, ZNF263, HESX1, PAFAH1B2, H1-0, MLLT3, NME4, BRF2, TGM2, SMN2, NELFB, EPHA7, PARD3, FYB1, PPP4R1, NCOR2, LTBR, NUMB, MAP3K7
Column: 12967_2015_546_MOESM2_ESM.csv--PFKFB2

Genes (56): PMPCA, CDC14A, DDX21, SET, UPF3A, PLAU, EIF2AK4, E2F5, FOXA3, CDYL, BTAF1, PARG, MCM5, RCOR3, APPBP2, VBP1, RAD23A, PSG3, CLDN4, TMSB4X, UBA2, PTPRK, NR1D2, PHF10, NVL, MAP2K7, TRAF5, PDK4, TM4SF1, LCP2, SNRPE, MET, ARPC4, PUM1, SYT1, RANBP10, TOB2, FMOD, PAK2, PRKCG, TUB, TYK2, ATR, PSMB2, CAV2, ITGA1, KIF13B, TNIP2, RAB18, PPHLN1, PSMD11, DUSP3, NRXN2, MAN2A2, PLP2, RPS6KA5
Column: 12967_2015_546_MOESM2_ESM.csv--CCS

Genes (43): ADAM12, PLA2G2A, STRN3, NRGN, RAB3B, FOXC1, FLT4, PICALM, IFT54, RP9, LTA4H, HSPE1, TH, TNFRSF10C, FGA, HDGF, CDC14B, PAICS, HDAC9, ZNF451, OGA, LTBP4, CSK, NRXN3, GTF2B, SORBS1, OCLN, SH3YL1, DUSP5, COX6C, PLCD1, PDGFRA, ORC2, STAT4, PSMB3, NR6A1, MED25, QKI, PMPCB, FLI1, PDHX, SYTL4, DUSP16
Column: 12967_2015_546_MOESM2_ESM.csv--MARK3

Genes (31): PRPF8, FRS2, SEPHS1, GTF3C3, RAB27B, RFC1, YES1, ERG, SOX4, UBTF, MYB, DUSP22, NAT8, NECTIN3, NELFE, CNN1, GLYAT, TOB1, DOCK1, ORC3, SERPINB6, SOX18, STRBP, ITSN1, DNMT3A, TUBG1, PTHLH, GJB1, PLAUR, CEBPZ, PDGFRB
Column: 12967_2015_546_MOESM2_ESM.csv--CDC25C

Genes (29): DOK4, VAMP2, SNRPB2, ZNF76, ETV6, PRKCE, ZDHHC3, CEACAM1, IRS1, SSX2IP, TBL1X, EEF1A1, TLE2, FOSL2, DAXX, SERTAD1, EIF2S2, SLC3A2, JAM2, PSMB1, SERPING1, RANBP2, GSTP1, TFG, FGF12, NCOA6, RAB34, SLK, SUMO3
Column: 12967_2015_546_MOESM2_ESM.csv--SFRS3

Genes (23): STXBP6, ST14, TAF11, ING1, TJP2, SNRK, EGR1, CRK, PAEP, EIF5, XPO4, TIMP2, FASTKD4, NFE2, SHC1, TACC1, SRP72, TXNRD2, GHR, MAP3K1, HABP4, RSPH14, UBE2B
Column: 12967_2015_546_MOESM2_ESM.csv--CISH

Genes (20): CSF1R, GPI, NR2F2, PAPSS1, TAF6, HRG, STK24, WFDC2, TPM1, NFIA, TJP3, TLN1, ZNF24, COPS7A, RPS6KA2, ERBB2, SNPH, TM9SF2, IGF1R, FYRD1
Column: 12967_2015_546_MOESM2_ESM.csv--PRLR

Genes (14): COPS3, HGF, TAF10, SYT4, LAT, TPR, PLA2G1B, SAP30, UBE4B, PIK3C2B, FKBPL, ZNF410, NLK, LGALS3
Column: 12967_2015_546_MOESM2_ESM.csv--CTPS

Genes (12): GSTM4, SYT7, ONECUT1, SLA, TAF2, CLSTN1, PIK3R2, GBP2, MAZ, MMP7, COPS8, SIN3B
Column: 12967_2015_546_MOESM2_ESM.csv--SRPK1

Genes (9): TAF7, GPS1, NAP1L4, SV2B, SERPINF2, SH3BGRL3, PAFAH1B3, SYK, PAX5
Column: 12967_2015_546_MOESM2_ESM.csv--DOCK7

Genes (9): SERPINI1, TNC, SRCAP, CELF3, PAFAH1B1, VAPA, TAF7L, PLCG2, ITPK1
Column: 12967_2015_546_MOESM2_ESM.csv--EPB41L3

Genes (6): PPP1R1B, TCF12, TP53I3, KLF4, PDGFB, CBLB
Column: 12967_2015_546_MOESM2_ESM.csv--FARP2

Genes (5): DHFR, SOCS7, SNX4, TCF3, RPL5
Column: 12967_2015_546_MOESM2_ESM.csv--GBF1

Genes (485): UBE2I, AGO2, PLAT, CLIC1, PRKCG, BMP6, U2AF2, SMAD1, DAZAP2, GTF2A1L, SOCS1, KLK3, PTK2, LYST, APLP2, CSNK2A2, CCNA2, EPHA2, BCL3, CTSL, IQGAP2, RAB5A, PLD2, TPT1, PSMA1, PATJ, SMURF2, CSF1R, PRPF40A, ELAVL1, CLIC5, AR, GNAI2, JAK2, NFU1, CEBPB, EXOSC4, LSM2, CDC73, PTN, ITSN1, RTN3, PRKCZ, NEDD4, PLCG1, XRCC1, SOX10, CALM1, TGFBI, TAL1, TOM1L1, EMD, CHAF1A, NUP62, NFE2L2, GSK3B, PIM1, FGFR1, IL18, ANAPC2, MRPL20, TP53BP2, IGFBP5, PHF10, NDN, TRIP12, STRN, TSPYL2, EXOSC5, RAB11B, CHEK2, ZBTB16, HOOK2, VIM, HOMER2, ADORA2A, YWHAZ, JUNB, RAC1, SERPINA1, HBA2, EIF2S1, CD4, GGA1, CHD3, CRKL, VAMP3, SUMO4, CDKN1B, AKR1C3, PTMA, NFKB2, CD44, ATP5F1C, LGALS8, EIF2B4, HDAC5, CSPG4, CHD8, GPRASP1, TAF1, TIMM8A, STAT5A, PSEN1, CCR2, STK11, EPS8L1, DLG4, STXBP2, RGS19, GOLM1, BRCA1, BAK1, RALGDS, NTRK3, GSK3A, SP1, SRC, MTA1, POLR2C, RBPMS, IL1B, HMGN2, EIF3E, IRS1, C3, HMGB1, AKAP11, KLRD1, HSPH1, BRMS1, GZMB, BTG1, MMP13, NFE2L1, CARD10, CTBP2, CDC42, CPNE1, RPA1, CALCOCO2, MYO9B, IGFBP7, PIM2, DCTD, KRT15, CAP1, GAS6, PFDN1, ADCY6, YY1, MEIS1, PLP2, MAPK9, LGALS3, DLG1, AIP, RUSC2, CDCA8, CDKN1A, AP1G1, SOSTDC1, INHBC, DENND2B, OAZ1, ENAH, PRNP, EXOC7, DUSP1, MYO1C, FUBP1, GRK6, MAX, RERE, DAG1, COIL, BTG2, AKAP12, CCR5, ITPR1, MED1, PABPC1, HDAC1, CAPN1, MMP14, UNC119, PFN1, ADA, EIF6, RHOQ, ARF1, COL4A2, EP300, STX8, CLU, CXCR3, LDB1, TGFBR1, CCDC85B, PRKAR2A, DLG2, PPP2R5B, ORC4, XPO1, NR3C1, EDEM1, IL16, P4HB, ARPC4, CDK9, BLMH, SMAD4, PITX2, ERG28, STAT5B, CBL, EWSR1, LBR, LIPC, KPNA2, PRMT1, ACTR2, KCNMB1, MAP3K7, KRAS, PHYHIP, CD22, ABCA1, AGT, ITGA4, CD3D, CTSB, MUC1, HSP90AA1, VCAN, WT1, VWF, APPBP2, NFIC, ATG7, TSPAN4, SPAG5, MAP1B, MMP1, F9, CSNK2A1, FNTA, DOK2, KMT2A, BHLHE40, POLR2A, UBE2E1, IFIT3, ATP6AP1, IFNAR2, TGFA, ACTC1, CAMK2G, PEX19, RBM48, SORBS2, MDM2, NRIP1, PRMT5, DLG3, POLR1G, AP1B1, TAF4, KPNA3, NHERF1, ARRB2, CFL1, CREBBP, GNAQ, MBD2, UBQLN4, ARIH2, HSPG2, CCR7, HSPA4, GNAI1, MOB1A, ROPN1, PRKACA, SPARC, TAX1BP1, MED7, EEF1A1, MDM4, ABL2, VAV1, RAB35, PPFIA1, ESR1, EIF4G3, RUVBL1, TRIM24, TSG101, DAB2, NOS1, SVIL, CACNB4, NR4A1, NTAQ1, HSP90B1, TNPO1, PTPN6, PRKCB, ABLIM1, ASIC1, SSTR4, ORC5, COL4A6, RPN1, SNX3, ZNF638, TRIP6, NR1D2, LHCGR, PIN1, TRIM29, GIPC1, HAP1, EHD1, GRIK1, GRAP2, GANAB, RPS3A, NME1, RAD23B, PPP4C, CRP, ARHGAP5, UBE2E3, SNRPA, RPLP1, NSMF, UBE3A, NDRG2, MET, UPF3A, KDR, CSNK1E, NXF1, RAB6A, PRKDC, ZAP70, ASF1A, LMO3, RPN2, GABBR1, RAD9A, SKP1, RASSF1, PCBP2, MAP2K7, MOB4, ATF7IP, ITGAL, POMC, SPTAN1, SAA1, CHMP4A, AMOTL2, ASAP1, H4C16, CADM1, NSFL1C, TRAPPC3, TSC22D4, FBL, TGIF1, HTT, PSMD2, F2, BNIP3L, AGER, PIK3R1, SEC61B, RBMX, PRKG1, NIF3L1, ARFIP1, SGK1, STX1A, SNX6, SUPT5H, MYOZ2, GTF2H2, DHFR, DYNLL1, GEMIN4, CASP3, EMG1, PRRC2A, SETDB1, PTPN13, SOD1, GYS1, AKT1, BMPR1B, EPOR, PNN, CAV2, KCTD13, PPBP, MAPK1, SMAD3, JUN, YWHAQ, TSC22D1, FST, FHL2, MTNR1A, IL13RA2, LIMK1, SYK, IGF2R, MYD88, MCRS1, FYN, BCL2A1, BCL10, IRF2, RUNX1T1, PFDN5, NCOA6, KCNAB2, TP53BP1, CASP8, POP7, PRKCA, ATP6V1E1, ITGB1, ACP5, ERBB4, SMAD9, TENT5A, ANKHD1, GTF2F2, MAPRE1, CAMK1, PSTPIP1, CDK5, STAT3, ITGAM, TNNI3K, RAP1A, CREB3, CDKN2A, TCF3, SHANK1, THAP1, COPB1, DCTN2, AP2S1, PPARA, LPP, FPR1, BDKRB2, ITGAX, CSNK1A1, KPNB1, GRB2, SHC1, F2R, RALB, SIM1, MDFI, CD247, DOK1, YES1, GTF2B, FAS, PSMA7, NFYC, HNF1A, CTNNB1, CCDC106, TNK2, XPO7, GAPDH, RPS6KA1, ATXN1, EGR2
Column: 12967_2015_546_MOESM3_ESM.csv--TP53

Genes (485): YWHAB, NFKB1, BMP5, SDC1, KIFBP, RWDD1, SERPINA3, PPP5C, HNRNPM, TRAPPC2L, SSBP2, LRRC59, ATRAID, RNF11, FCER2, ADD1, MAPK10, CANX, ACTR1B, SCAMP3, ACVR2A, CKAP4, APOB, ACVR1, ARHGDIA, HSPB3, CRIPT, PFDN6, PPP1CA, CTCF, FGF18, LSM1, EPM2A, EIF3F, PAM, AKAP3, ADRB2, ATF6, ADAM28, CCDC33, RAB9A, SRSF3, PDX1, RALBP1, ERCC3, MPP3, PTPN11, RAB11FIP2, LIN7A, CEP250, GNPAT, CACNA1A, F8A1, AIRE, APBB3, CNKSR1, STX3, COPS7B, GRB7, CD48, LRP1, EIF5, UBTF, DLGAP1, ALDOC, APTX, SELP, SUMO2, FCER1G, DDX3X, BRAF, ARPC1B, ANXA3, ATP2B4, FOSB, DCP1A, CRY1, ANXA1, SAP18, TRIM25, AP3B2, SLC2A4, APP, FCGR2B, NGB, CCDC91, ADAM23, TRADD, C1QA, CBX5, CD46, ARMC7, ARF3, PRKD3, AUP1, ANAPC5, AKR1A1, CPNE7, MAGEC1, AHCYL1, DDX19B, KRIT1, HOXA11, MITF, ACTN2, APEX1, CD93, CEBPD, GRK2, MCL1, BCAN, DPP4, MAGEA12, NEDD4L, PEBP1, EXOSC10, PTK2B, CNOT8, NGF, ABI1, MAPK3, CRIP2, SEC63, CCND2, CTBP1, PRG2, ARFGAP1, COL1A1, PBX2, BRD2, BAALC, GRIA1, CDC34, APBB1IP, MYOZ1, BSG, GOLGB1, H3-3A, PPP2CA, H1-1, SNTB2, GAP43, MORF4L2, KSR1, ACTA1, PTPRJ, MCM7, CISH, RPL21, MAPK6, CDC25A, ADD2, CREB1, CDC6, CLCA1, ACTG1, UBE2C, PSMB5, CDX2, RFC5, CGA, TRAF2, ARAP1, BAZ1B, BMPR2, BMAL1, RASA1, FBXO3, AQP1, TRAF6, LAMA1, RCC1, CC2D1A, ITGB3BP, PURA, BNIP2, KAT5, NFKBIA, PPP1R12A, SMAD2, ATM, BAIAP2, CENPF, LEPR, RHOA, CEP76, KLRC1, NUCLEOLIN, ASXL2, ACO2, VPREB1, TMF1, NR1D1, PTGES3, CD3G, MERTK, ARL5A, SOCS6, AGAP2, FEM1B, DDX17, IL13, CSK, ARHGEF11, UBB, CR2, F8, ACLY, ASGR1, GPR25, AGA, BYSL, ASH2L, CPM, FCN1, KIF2A, THAP7, AFAP1, SCNN1B, PF4, RBPJ, ADCY3, DLGAP4, TOPBP1, GALNT1, ADAMTS13, CBLC, RRAS2, SCNN1A, LIG3, SYNJ1, ABI2, EFNA1, THRA, IL1RAP, ACP1, BAG1, HNRNPD, FAM32A, SYN1, PTBP1, ACTL6A, HNRNPUL1, ATXN2L, CORO2B, CSTPP1, ING1, AKT2, ATG3, ADAM10, STAM, BAG6, NOMO1, ARNT, MECP2, GATAD2A, WASL, KLHL1, PAX2, CD28, PNRC2, NTF3, CD3E, BMP4, CTDP1, CASP4, GNAS, CTSG, ATP1A1, DEFA1, FLOT2, CST7, EIF1AX, CNKSR2, E2F1, DRD3, ABL1, ACTB, PPFIBP1, DNAJC7, FABP1, C7, ACIN1, EZH2, HGH1, ATP5F1A, CASP6, AHNAK, URI1, CORT, XRCC6, RAD23A, ABCF1, BCR, CSF1, SLA, MED12, GDE1, CARF, RPL23A, APLP1, ACE, GTF2H1, ATF5, ASAH1, ARHGEF1, ITGB5, CAMK2A, GEMIN7, FFAR2, THOC7, STC2, TRIM21, FBLN1, ERO1A, DEPP1, ARPC3, PPP1R17, DNMT1, KRT10, CCS, HDAC3, ABCD1, PRMT2IP, C9orf78, TOP3B, IFNAR1, APC2, ASS1, IGBP1, CAV3, EYA2, ANG, MBD1, AFTPH, EGLN2, GTF2A1, GLRX, KIAA1549, BCL6, POLR2B, DBN1, CHGB, NFE2, CNGB1, IKBKG, RGS2, CDC42EP4, AXL, F11R, RPP25, SMG5, RHOG, IPO8, BRD7, EID1, TNNI3, PTOV1, ALS2CL, RYBP, ARF6, ALG13, BIRC5, LGALS1, CCL21, DHX9, TIMP2, ATP6V0D1, ANXA2, GYG2, ARSL, AKR1B1, ATF2, EFNA4, S100A12, TNFSF10, PAPSS1, ADAM22, BNIP3, LRRC1, MNT, CCL16, DCTPP1, PML, VDAC2, ETS2, CCNE2, BCL2L11, FLNA, C6, VPS37B, AICDA, EIF2B2, EDNRB, PPP2R1A, PYCARD, FZD3, GNG11, EPB42, DFFA, MOAP1, FOXO1, PPM1A, ATP2B2, HMGN1, AGGF1, OAZ2, LRIF1, BAD, GTF2E1, RXRA, PSMA3, HABP2, NR4A2, ARHGEF5, SLC39A1, PSMC2, ASIC2, BIK, CDK2, PCSK5, ITGA10, ARFRP1, EXOC2, ZFAND5, NR1H2, AP2M1, CTSK, ADAM19, IFIT1, CERT1, ATF4, ATF6B, AP2B1, RPL6, ADAM17, PDGFRA, ILF3, ARC, ID1, VEGFA, TOMM20, TRAPPC2, ZNRD2, EIF4ENIF1, IPO5, SRSF1, E2F4, ITGB4, RPS6KA5, LYN, BMI1, PSMA5, CAD, OLA1, ATP2A2, ELK4, CALD1, CDC23, A2M, SNAP23, LRRC41, ANP32A, BICD1, BANF1, APH1B, ITGA3, APCS, GCC1, IL1R1, IFNA8, GABPA, MED14, BCAP31, SNRPB, GAB2, AKAP1, ASF1B, EHBP1, ASIC3, ACE2, COL4A3, EFS, PARP1, ALDOA
Column: 12967_2015_546_MOESM3_ESM.csv--HSPB1

Genes (486): LRP12, TRAM1, ITGAV, HNRNPK, HOXB2, STX11, CEBPG, PTX3, H1-0, MARCKSL1, PTPN4, RGS1, MAP2K4, CREB5, CBR3, PIN4, KRT7, VAV2, SH2D3C, SMAD6, CHMP5, PLSCR1, GOLGA1, EXOSC2, ADGRB1, TCF7L2, PDPK1, RPS6KA3, CCL2, NECAB2, CHRNA7, HLF, C8orf33, VEGFB, PARD3, ELN, RPL9, S100P, FUS, VCAM1, CETP, TAF1C, IPO7, IL18R1, YBX1, CXCL8, TCF21, ARHGDIB, RBBP4, HIRA, RARA, VPREB3, RANBP9, CCNB1, DNAJA3, IRS4, MXD3, CREG1, TP73, ARID3A, TNFRSF1A, GABARAP, RTN4, CD7, PTPRF, IKZF1, EHD3, RFC1, RPL5, GLUL, KIF1C, TIMM13, GRK5, PRPH2, COPB2, RFX1, TRDMT1, MYF5, CALCOCO1, FBXW2, EPHA4, YJU2B, RAPGEF6, CCR3, NBN, ASAP3, PRKCE, UBC, SPIB, RPS13, CLTC, KRT8, TLK1, CHIC2, MLH1, RPL10, MADCAM1, NOC4L, GAK, ARL8B, MRGBP, BCOR, MMP7, NUP214, BTF3, CCNG1, KAT2B, ELOB, AGTR1, ODF1, ATP5IF1, LMAN1, STAP2, CERS2, AMPH, CCL5, PPP2R3B, HBP1, NEB, ITGA5, MRPL17, TCL1A, SRPRA, GORASP1, ARHGEF12, STUB1, CRHR1, PARK7, HCFC1, PWP2, TNFAIP3, ELOC, IL3RA, TRAM2, EPS8, SNRPD3, TAP2, MED6, EIF3A, LHB, KLHL26, SMARCE1, VPS28, ENO2, PRPF19, LTB4R, RAPGEF2, RAB4A, MYOD1, HRK, STAT6, CREM, GTF2H3, ERBIN, JAM3, SLC6A9, CLIP1, PPIB, CBFB, UBE2V2, GFAP, SNRK, SMG1, REM1, MBD3, PIK3R2, HLA-B, WDR6, MAP4K4, ERBB3, SREBF2, RIN1, BMX, CAMK4, ID3, PBX3, SOCS2, HBEGF, RAN, FHL5, NR0B2, NOL12, GNE, PAEP, KIF1B, BANK1, CNOT6, CYB561D2, KCNJ15, ATP6V1G1, TRPC4AP, PSMD6, QTGAL, ANP32B, WSB2, HOMER1, MAST1, CACNA1G, PLK1, OSM, XPOT, MAGOHB, CDKN1C, ATP6V1H, PRR14, SNRPB2, NDUFS7, MST1, IDH3B, DXO, PLXNB1, MSN, F2RL1, PDLIM4, LUC7L, GADD45A, MED8, EEF2, LIPE, UBR5, ZCCHC14, LZTR1, CLSTN1, CHKA, SMPD1, TCOF1, HNRNPC, EPB41L3, RGS5, TREX1, FOSL1, MYC, TPPP, GRAP, TERT, MEFV, STAT2, VPS11, SPTBN1, VDAC1, HTR4, CFDP1, ITFG2, KRT19, IGFBP3, PTPRE, ARFIP2, RGS12, FGFR4, SH3GL2, GDF9, SNX2, DEDD, SCRIB, CD2AP, RRAD, F2RL2, RYR1, SCNN1G, ALPL, SHB, ROPN1B, PRPH, CTNNBIP1, ING2, TFDP2, HSP90AB1, DIABLO, RAI1, CCNE1, JPH2, DYSF, JAKMIP2, RELA, SLC22A6, CHRM5, CCR1, COPS6, RBM23, CFI, MRPS34, ANKRD27, PBX1, MCAM, UBE2D2, GGA3, BPTF, CHRM3, SLC9A3, POU2F1, CNTN1, SYN3, PTGES2, USP4, CASP10, RNF126, KIF13A, TIMP4, POLD2, POU3F4, PSMB6, KLRC2, SRP19, NUP153, GHR, CLNS1A, IFIT2, MMP25, ELL, KAT7, VPS72, DYRK1A, POU5F1, RACK1, CLIC2, FGD1, CSDE1, SCFD1, RPP38, TERF1, MOS, CCNA1, CBX4, EZR, CCN2, FASTK, TNNT2, SLPI, SOCS3, SIRPA, GALNT10, GDI2, TELO2, NRAS, ATP5F1B, IL1R2, TRAPPC6A, REXO4, PSMD5, SAA2, IPO13, RASGRF1, PPIE, KXD1, TCFL5, DRG1, PARP2, NDUFA13, CD81, PICK1, RPS27A, UBE2M, PCNA, PPP4R3B, CALM2, LMNB1, NMI, WTAP, IL36RN, VAMP7, TBX4, GBP1, MAPKAPK2, MCF2L, TNFRSF10B, EIF2B5, RGN, NUP210, PRLR, FUT4, MPDZ, QKI, NUAK2, MTHFS, LRP3, MAML1, CD8A, EIF2AK2, GPX1, UBA7, ATN1, CALR, UXT, DDX24, KHDRBS3, GABBR2, MED22, RNF14, CCT6A, EPB41L1, KPNA5, ODC1, SREK1, OSTM1, CCNH, EEF1D, TRIP11, PKP2, MALL, SUMO3, CD5, LDB3, ATF1, SLC2A3, PALM2AKAP2, RASSF9, VAMP2, CD151, CBFA2T2, CAVIN2, SP3, IRAK1, SAT1, HK1, ITGA6, G3BP1, TARBP2, MPC1, CXCL13, SNRPD2, NOTCH1, PDIA3, PDHA1, TMEM11, POLR1C, MAP3K5, AKTIP, LGALS3BP, YLPM1, ARL6IP5, CLEC3B, NOTCH2, CMA1, INHBA, XPO6, PDGFA, RNH1, KRT9, HBB, PDIA4, NAE1, TCF12, CBX1, FXR1, MAP3K10, PGRMC1, MAP4K5, AIFM1, DUSP4, S100A4, PEX13, HNRNPA1, BCL2, BGN, PSMA6, HRAS, H2AX, KNG1, SLC16A2, STK38, KCNMA1, S100A11, NIPBL, PHC2, TCERG1, ZMYM2, UBE2L6, SST, PDE6D, MTTP, NIN, KCNA4, FZR1, FCGR3B, PLAG1, TIMP3, SREBF1, MAFF, BTG3, REPS1, MAP2K2, GYG1, USH2A, HSPA1A, PTPN3, TOE1
Column: 12967_2015_546_MOESM3_ESM.csv--ANKRD2

Genes (260): MFAP2, CRELD1, PTGIR, HES1, CDC25C, LSM4, REPS2, NFYA, EPHB3, TBC1D3C, ZNF277, PRKAA2, RAB25, TAB2, NCF4, SRSF9, MAPRE2, RETREG2, SERPINA5, MAST2, DYNLT1, AP1S2, SKP2, TERF2, PI4KB, PRTN3, TOLLIP, PDCD4, ELP5, CD9, FAM131A, SIX5, INPPL1, PSMC1, AKT3, MPP1, PRCP, VRK2, COPS8, SNX4, EML4, NUMB, GABRR1, PROS1, GADD45G, THRB, PLEKHB1, SPTA1, CDKN2AIP, CACNB2, CCNT1, SALL2, ITGB3, LY9, HMOX2, STMN2, HNRNPU, HSPA5, TOP1, RANBP10, SYT1, SARS2, GMCL1, CDC7, FSCN1, CXCL12, CDKL1, STAR, EIF4E, HNF4A, RING1, ITGA2, SELPLG, CD8B, SOD2, SMS, CALM3, CREBZF, PEX3, PLP1, TIMELESS, RBBP5, FGF7, HSPE1, CRIP1, MAP1LC3B, SPSB1, FNBP1, TEK, MUTYH, HBA1, SRPK2, CD47, PEX6, CEACAM3, PCBP4, CLINT1, DYNC1LI1, MCM3AP, NRF1, TGFBR3, WIPF1, SARAF, FASTKD5, TXLNA, PLEKHF1, SMARCC2, POM121, ATPAF2, SDC2, EXOSC7, SCAP, MAPK12, POLR2L, E2F5, ASAP2, HMGA2, IRAK4, COG5, DST, NMD3, PMM1, ARFGAP3, ARPC5, GAL3ST4, RABEPK, NAPA, USB1, SLC25A38, IFT20, THNSL2, GFI1B, CRLF2, DIAPH1, HMMR, PKM, GABRB1, GTF2H4, SMYD3, TRAF1, DAAM1, ECM1, MAPK13, HDLBP, INSR, TFPT, PRDX2, LRPAP1, WFS1, TPR, NUP98, PLXNB2, F2RL3, PTPN22, OTC, MYOZ3, VDR, WRN, BARD1, NFATC3, OCRL, PNKP, DDX54, SH3GLB1, EIF4G2, MPIG6B, PIK3R3, KTN1, TAF6, TRIO, INPP4A, FTL, AQP3, BRD4, GUCY1B1, KCNJ1, MASP1, CRIPTO, VAMP8, SYT11, TBC1D17, DUSP3, EXOC5, RASGRP2, RUNX3, COQ6, RSRC1, LYPLA1, SELL, MELK, CEND1, CPAP, STAMBP, TRAF3, UBOX5, RB1CC1, SND1, TRIM33, TAPBP, HIF1AN, HTR2B, LTK, PRAF2, PROP1, TNF, MCF2, CHD1, TGM2, HMOX1, CCL7, GSTO1, PSMD4, PTPN9, PMEPA1, ELK3, LTBR, EPHB6, TG, TIAM1, CDC25B, TNFRSF10C, EEF1G, MST1R, GRIA4, RO60, NXT2, AP2A2, SFI1, NFKBIE, GIT1, PRMT2, TTC27, PTPN2, SULT1E1, MED9, M6PR, TMED1, BCL2L2, ZBTB7A, SCN5A, CCL11, SAFB, HERC2, POLR1B, ADGRL1, PON1, IDUA, NCAM1, EIF3I, NMT2, PCSK7, RCVRN, PICALM, HNRNPAB, NPAT, PRKCSH, MID2, STK3, RNF5, MAN2B1
Column: 12967_2015_546_MOESM3_ESM.csv--CSNK1D

Genes (159): ERCC5, SNX17, NECTIN1, HCK, LTBP3, PTPRK, GATA2, RAB6B, SERPING1, TJAP1, CLIC4, DGKA, CD79A, TAF9, WWP1, PPRC1, ZDHHC4, NCOA2, SRSF11, TUB, DGKZ, UTP14A, HCFC1R1, SUZ12, DAPK3, VPS45, SNCA, RAP2A, EIF4EBP1, CPN1, CCHCR1, PLEKHB2, PLXNB3, POLB, DHX30, THAP12, RAB11A, SLC1A5, UBE2D3, CHMP2B, STAT1, CD24, PHB1, RABEP1, TBC1D3F, RAD52, STAP1, OCLN, MRPS12, LRP1B, PELP1, CXCL11, COPE, CDC16, COPS5, RAE1, FOXG1, NUTF2, SLK, STIP1, EIF3L, NAP1L1, PCDH17, KLK1, AKAP6, RBBP8, CITED1, WIPF2, PCGF1, RAB11FIP3, RGS13, TLR7, CITED2, SERF2, RPL22, ROCK1, CIC, DHPS, SLC1A6, FYB1, NDRG1, SF3B1, VARS1, MED16, ETV1, MEF2A, CBX7, KPTN, VASP, ENO1, NRXN1, CHN1, ZFPM2, RRP12, SNRPF, GMNN, TRIM23, ATXN2, PLEKHM1, CCND1, TK1, SCN10A, MCM2, TASP1, UCP3, FCHO1, LAMTOR5, ZSCAN16, PJA1, MXD1, SUPT16H, SKIC2, SON, BTBD1, PRRG2, EFEMP1, UTF1, DPYSL2, CETN2, PALLD, NOS1AP, MYH10, RAB7A, TLE4, EIF4A1, SH3GL3, FRS2, TSPAN6, NFYB, ID4, VPS16, IKZF5, PAK4, HOXC4, PPP2R1B, CUL5, FLRT3, TMPRSS3, KBTBD4, SYNCRIP, IL6ST, GLYAT, PRKCD, RANBP3, CCL3, SOS2, SYTL2, PARD6B, SLC38A3, CUEDC2, TENT5C, SIGIRR, TNFAIP1, CFLAR, SMARCA4, PACS1, RHO, NDC80, RASL12
Column: 12967_2015_546_MOESM3_ESM.csv--MAPKAPK5

Genes (98): POLR2H, PRKCI, LEF1, SEPHS1, MYH4, CAPZB, MTREX, LCK, DDIT3, RNF111, RGS4, CCL3L1, VPS41, TDG, ERG, MEGF6, ZCCHC10, ZNF329, CXCL10, PCBP1, COPS2, XK, PDLIM1, HEXIM1, KLF4, STRN3, UBE2L3, DEFB1, RAB14, ERN1, CSF3R, TUSC3, KAT2A, SLC8A1, BEND5, SCAF11, UBAC1, MED18, PDCD2, PARD6A, LCP2, PAWR, CAT, GLP1R, SYNE2, XRCC5, LDLRAP1, ATOSB, TNKS2, NMT1, CD27, FLOT1, ELAVL4, ARL4D, RASGRP1, SKIC8, SSH3, PCBD1, JUP, DGCR6L, RRBP1, ONECUT1, SRP14, ZNF557, ZCCHC8, TJP2, ENTR1, G6PD, GCSH, CDC27, DPP3, SH3BP1, WWOX, TNPO2, NECTIN3, HSPD1, NOSIP, RYR2, TCF4, TSC1, WASHC2C, HUWE1, TRIM5, E2F3, PLA1A, TOB1, NCBP2, EP400, PCDH8, RUNDC3A, TARDBP, NAT9, TYK2, KDELR1, RAB31, ZNF155, RRN3, NRBF2
Column: 12967_2015_546_MOESM3_ESM.csv--BLM

Genes (69): GPSM3, IKZF2, TANK, ITIH2, PDLIM5, STX5, NPHS1, CAPN3, PGS1, YTHDC1, LDHA, TPM3, SNTB1, CXCR4, WDR77, SPART, PSMC3IP, SIVA1, RARB, MDC1, LNPEP, UBE2D4, PBXIP1, ARFGEF2, SUPT20H, RAB11FIP1, CCL3L3, PFKL, CSH1, MED21, SNU13, GLRX3, PNPLA2, MEA1, PLCB1, GADD45GIP1, PRC1, IER3, ZMYND11, SERPINB9, RGS10, GTF2F1, VPS33A, TNK1, PHB2, MED23, GMPS, PITPNM1, BATF, CLEC4A, ITPKB, BPIFA1, CDC40, ANTKMT, HSPA1B, HDAC7, MAPK1IP1L, PSMC3, ZNF76, HNRNPF, STBD1, PSIP1, MAPK14, COPA, POLR2E, ITGA2B, JUND, BTBD2, TRIM16
Column: 12967_2015_546_MOESM3_ESM.csv--BRF1

Genes (50): ITSN2, UBE2A, POT1, NELFB, PPIC, MAP2, KIF22, LSM5, PAK2, HTATSF1, CD36, NDUFV1, WAS, ZMYM6, PLOD3, MYF6, GNAI3, ETS1, NECAP2, CACNA1B, MAP2K1, NR4A3, CYLD, POLR2D, ZZEF1, PA2G4, DNMBP, PLEKHF2, RCHY1, TTC3, MED28, ZFYVE16, FOXH1, PRKCH, WWC1, NKX2-1, THAP11, DNAAF5, PPOX, SPHK1, STMN1, PTMS, FNTB, PREB, HOXA9, TFPI2, CTLA4, POU2F2, GMEB2, WDR44
Column: 12967_2015_546_MOESM3_ESM.csv--CDC14B

Genes (38): RNF123, POLR2F, ZNF350, TINF2, ICMT, RBCK1, CD79B, PRDX6, DDX21, NRGN, GNAO1, MXI1, RER1, HPCAL1, LUC7L2, KIFC3, ICAM3, TERF2IP, RORA, NTRK2, PAPOLA, SUPT4H1, WWP2, RBM7, GP1BA, RANGAP1, UBE2Z, MATR3, TBCD, TFF1, USP47, EDA2R, RAB32, SNRPC, TXN, ZDHHC3, TXK, SLC9A1
Column: 12967_2015_546_MOESM3_ESM.csv--ERH

Genes (27): STAG1, MLLT3, PCP4, POLR2K, ZNF8, RPS25, GP5, MAFB, PAPPA2, ZSWIM8, SEMG2, MRTFB, SYT17, ITPK1, PLEKHJ1, LAT, KIF5B, SF3B4, SMN1, MYCBP2, MKNK2, FRS3, PMAIP1, CUL3, RABAC1, SF1, SH3GL1
Column: 12967_2015_546_MOESM3_ESM.csv--DAXX

Genes (21): NEFH, KLF11, DACH1, MCM6, CSF2RA, SMN2, TM9SF2, QTRT1, PLCD1, ZBTB5, GAB1, PPP3CC, NEK1, MAP4K2, RAP1B, MRTFA, TAF15, SF3B2, SUPT3H, LARP1, ZNF20
Column: 12967_2015_546_MOESM3_ESM.csv--DLEU1

Genes (21): METTL17, PREX2, UBE2V1, ZNF174, RPS6KA4, PMF1, RAP1GDS1, MARK2, CIB1, TRAP1, SP100, RAB27A, ZNF764, IFNGR1, TCEA1, RBM39, TNIK, TNNI2, POLR2G, P2RX7, TAF1B
Column: 12967_2015_546_MOESM3_ESM.csv--E4F1

Genes (16): STOM, LDOC1, PDLIM7, TRPC3, TRAK1, RIT1, FCAR, MTERF4, RPAP3, MPL, RAPGEF1, TNFRSF12A, UBA52, MARK4, TPM2, SPOP
Column: 12967_2015_546_MOESM3_ESM.csv--EGLN1

Genes (10): RGL2, KIT, RGS14, NFATC4, PLCB3, NARS1, PTEN, SNCAIP, FOLR1, TXNIP
Column: 12967_2015_546_MOESM3_ESM.csv--ING4

Genes (9): STK25, RANBP2, PRDM1, TSC2, PECAM1, KLRB1, KIFAP3, ZBTB25, TXNDC9
Column: 12967_2015_546_MOESM3_ESM.csv--EGR1

Genes (7): TLK2, SPRY2, SOX4, R3HDM2, LAX1, PGGT1B, SIT1
Column: 12967_2015_546_MOESM3_ESM.csv--FBXO11

Genes (6): TOPORS, RAPGEF4, TAOK3, TPH1, PILRB, LIME1
Column: 12967_2015_546_MOESM3_ESM.csv--FXYD6

Paper: PMC4467679
